Paper: PMC5723018
Gene lists read by software from the paper's tables and supplementary files (Rummagene). Names were converted to human gene symbols, whatever the organism studied; row order is not kept.

Column: fphys-08-01010.nxml--Gene; fphys-08-01010.nxml--ID
Caption: hub genes SLC20A1, GINS2, CNN1, FAM198B, MAD2L2, UBE2T, FKBP11, SLMAP, CCDC34, and GALK1 (Table **5**)  Top 10 hub genes identified in PPI network for DEGsSLC20A1GINS2CNN1FAM198BMAD2L2UBE2TFKBP11SLMAPCCDC34GALK1
Genes (10): FKBP11, SLMAP, GASK1B, MAD2L2, GALK1, CNN1, UBE2T, SLC20A1, GINS2, CCDC34
